Source: Rummagene, which extracts columns of genes from supplementary tables. Genes are given as human symbols even where the study used another organism, and not in the table's order.

Genes (27): PEG10, SFRP2, TP73, DLK1, GRB10, PHLDA2, KCNQ1, CDKN1C, IGF2, CPA4, SGCE, BLCAP, MEST, NNAT, EPS15, DIO3, SLC22A3, NDN, APC, CD44, GNAS, ATP10A, KCNK9, TFPI2, KLF14, PEG3, RB1
Column: v1.xml-Table_1-GENE

Paper: PMC3189628
